Source: Rummagene, which extracts columns of genes from supplementary tables. Genes are given as human symbols even where the study used another organism, and not in the table's order.

Genes (7): SALL1 P2RY12 CSF1R TREM2 CX3CR1 AIF1 TMEM119
Column: jir-17-3335.nxml-Table_1-Markers

Paper: PMC11128258
